Gene lists read by software from the paper's tables and supplementary files (Rummagene). Names were converted to human gene symbols, whatever the organism studied; row order is not kept.

Genes (13): ICAM1 NEBL GLUL CRYAB NECTIN3 GFAP S100B GPR55 CNR2 GRIK2 ROPN1B SOX9 ALDH1L1
Column: ijms-25-05750.nxml-Table_2-Astrocyte

Genes (11): TREM2 AIF1 TSPO P2RY12 CCL2 P2RY13 HLA-DRA CD68 CX3CR1 GPR34 LAG3
Column: ijms-25-05750.nxml-Table_3-Microglia

Genes (20): AGPS SOD1 GPX1 CTNNB1 SOD2 CTNNA1 MOG MOBP CNP ASCL1 MBP CAV2 CAT QKI DBN1 PLP1 OLIG2 OCLN MAG CAV1
Column: ijms-25-05750.nxml-Table_4-Oligodendrocyte

Paper: PMC11171620
